Paper: PMC10212966
Gene lists read by software from the paper's tables and supplementary files (Rummagene). Names were converted to human gene symbols, whatever the organism studied; row order is not kept.

Column: 41467_2023_38863_MOESM7_ESM.xlsx-S4_Modifications-Gene_Fasta_UPPER; 41467_2023_38863_MOESM7_ESM.xlsx-S4_Sites-gene_Name; 41467_2023_38863_MOESM7_ESM.xlsx-S4_Proteins-GENE
Caption: to catalogue downstream methylated proteins in mESCs and MEFs using pan-specific antibodies and identified **4**  Supplementary Data 4
Genes (1659): AAMDC ABCA12 ABCB7 ABCE1 ABCF2 ABI2 ABL1 ABL2 ACACB ACIN1 ACP6 ACTN1 ACTN2 ACTR5 ADAM12 ADAM9 ADAR ADNP ADNP2 AFF1 AGRN AHDC1 AHNAK AHNAK2 AIF1L AIFM1 AIMP2 AJUBA AKAP10 AKAP8 AKAP8L AKAP9 AKT1S1 ALG13 ALKBH1 ALKBH5 ALMS1 ALYREF AMBRA1 AMER1 AMOT AMOTL2 AMPD2 ANAPC1 ANGEL2 ANKHD1 ANKRD10 ANKRD17 ANKRD36 ANKRD54 ANKS6 ANKZF1 ANLN ANO8 ANTXR2 APBA3 APLF APOBR AR ARAF ARFGAP3 ARHGAP21 ARHGAP23 ARHGAP27 ARHGAP29 ARHGAP32 ARHGAP4 ARHGEF11 ARHGEF12 ARHGEF17 ARHGEF2 ARHGEF40 ARHGEF5 ARID1A ARID1B ARID2 ARID3B ARID5A ARID5B ARL6IP6 ARMC8 ARMCX1 ARMCX2 ARMCX4 ARNT ARNT2 ARPC5L ARPIN ARVCF ASCC2 ASRGL1 ASS1 ASXL1 ASXL2 ATAT1 ATF7IP ATG4D ATIC ATN1 ATP2B3 ATP5F1A ATP5PO ATP6V1B2 ATRX ATXN1 ATXN10 ATXN1L ATXN2 ATXN2L ATXN7 ATXN7L2 AUTS2 AVEN AVL9 BAG1 BAG3 BAG4 BAG6 BAHCC1 BANP BAZ2A BBC3 BCL11A BCL11B BCL2L14 BCL7C BCL9 BCL9L BCLAF1 BCLAF3 BCOR BCORL1 BCR BDP1 BEX1 BEX2 BICRA BICRAL BIN1 BIRC2 BMP2K BMPR2 BOD1L1 BOLA1 BPTF BRCA1 BRCA2 BRI3 BRIX1 BRSK1 BRSK2 BRWD3 BTF3 C11orf68 C19orf44 C1D C1orf174 C1orf198 C1orf35 C1orf52 C6orf132 C9orf40 CACNA1A CACNA1G CACUL1 CALD1 CALM3 CAMKK1 CAMKMT CAMSAP2 CAMSAP3 CAPRIN1 CAPRIN2 CARD19 CASC3 CASKIN2 CASZ1 CAT CBL CBLL1 CC2D1A CCDC117 CCDC120 CCDC125 CCDC142 CCDC6 CCDC61 CCDC85A CCDC88A CCDC9 CCNA2 CCSER2 CCT2 CCT7 CDAN1 CDC25B CDC42EP1 CDC42EP5 CDC73 CDCA2 CDK12 CDK13 CDK18 CDK5RAP1 CDKN1B CDKN1C CDKN2A CDT1 CDV3 CEBPB CECR2 CENATAC CENPF CEP128 CEP135 CEP170B CEP41 CEP95 CFAP97 CGN CHAMP1 CHCHD10 CHD1L CHD4 CHD5 CHD7 CHERP CHTOP CIART CIBAR1 CIC CILK1 CIPC CIRBP CIT CKAP2 CKAP2L CKAP5 CKB CLASP1 CLK3 CLOCK CLPB CLPTM1 CLSPN CMAS CNBP CNEP1R1 CNN1 CNN2 CNOT10 CNOT11 CNOT12 CNOT2 CNOT3 CNOT4 CNTLN COBL COIL COL1A1 COL1A2 COL2A1 COL5A1 COPA COPG2 CPEB4 CPLANE1 CPNE3 CPSF6 CPT1A CPT2 CRAT CREBBP CRIP1 CRIP2 CRTC2 CRTC3 CSAD CSNK1D CSNK1E CSRP1 CSTF2 CSTF2T CTBP2 CTDP1 CTNNBL1 CTNND1 CTNND2 CTTN CTU1 CUL1 CUL4A CUL4B CWC15 CWC22 CWC25 DAB2 DAB2IP DACT3 DALRD3 DAP DAZAP1 DBNL DCAF10 DCAF6 DCDC2 DCLK2 DCP1A DCP1B DCTN5 DDHD1 DDHD2 DDX17 DDX18 DDX21 DDX23 DDX27 DDX3X DDX3Y DDX4 DDX42 DDX43 DDX46 DDX5 DDX51 DDX52 DDX54 DDX6 DENND2B DERPC DES DGLUCY DHX34 DHX8 DHX9 DIAPH1 DICER1 DIDO1 DIS3L2 DISP1 DLG5 DLGAP4 DMRT1 DMRTB1 DMRTC2 DMWD DMXL1 DMXL2 DNAAF9 DNAJB14 DNAJC8 DND1 DNM2 DNM3 DNMBP DNMT1 DNMT3A DNMT3B DNPH1 DOCK6 DOCK7 DOK1 DOT1L DPF2 DPH1 DPP4 DPYSL2 DPYSL3 DROSHA DSC2 DSP DST DTL DTX2 DTX3 DUS3L DUSP11 DUSP14 DUSP9 DVL2 DXO DYNC1H1 DYNC1LI1 DYNC1LI2 DYRK2 DZIP3 E2F1 E2F3 E2F7 EAF1 EBF3 EDF1 EEF1A1 EEF1AKMT4-ECE2 EEF2 EEFSEC EGLN1 EHD2 EHMT1 EHMT2 EID2 EIF2AK3 EIF2B5 EIF2S2 EIF3D EIF4B EIF4ENIF1 EIF4G1 EIF4G2 EIF4G3 EIF4H ELAVL1 ELAVL3 ELF2 ELL3 EMC4 EMD EMSY ENAH ENGASE ENO2 ENO3 EOMES EP300 EP400 EPB41L4A EPB41L4B EPN1 EPN2 EPOP EPRS1 ERBIN ERC1 ERF ERI2 ERO1A ERRFI1 ESPN ESRP1 ESS2 ETAA1 ETFA ETFB ETV5 ETV6 EVI5L EWSR1 EXOC8 EXOSC1 EXOSC10 EXOSC6 EZH1 EZHIP FAM107B FAM110A FAM110C FAM114A2 FAM117A FAM120A FAM120B FAM120C FAM133B FAM162A FAM168A FAM185A FAM222B FAM53A FAM89A FANCA FAT1 FBF1 FBL FBRS FBRSL1 FBXL18 FBXL19 FBXL4 FBXO7 FBXW8 FGD1 FGD3 FHOD1 FIP1L1 FKBP15 FKBPL FLNA FLNB FLNC FMR1 FN1 FNDC3A FNIP1 FNIP2 FOXC1 FOXC2 FOXK1 FOXN4 FOXP4 FOXR2 FRMD4A FRS2 FRYL FSD1 FUBP1 FUBP3 FUS FXR1 FXR2 FYB2 G3BP1 G3BP2 GAK GALNT4 GAPDH GAS2L1 GATA2 GATA3 GATAD2A GATAD2B GATC GCN1 GDI2 GEMIN7 GEN1 GFER GGA1 GGCX GIGYF1 GIGYF2 GINS1 GIPC1 GLI1 GLI2 GLI3 GLIS3 GMIP GMPPA GNB1L GNL1 GOLGA1 GOLGA2 GOLGA3 GOLGA5 GOLGB1 GPATCH2 GPBP1 GPBP1L1 GPS2 GPSM1 GPT2 GPX2 GRB10 GRIP1 GRK2 GSE1 GSPT1 GTF2A2 GTF2H4 GTF3C2 H1-4 H2BC1 H2BC12 H3-3A H3C1 H4C1 HABP4 HADHA HASPIN HAX1 HCFC1 HDAC6 HDAC7 HDX HELLS HELZ HELZ2 HEMK2 HERC1 HGH1 HIC2 HIPK1 HIPK2 HIVEP2 HLTF HMCES HMG20B HMGXB3 HMGXB4 HNRNPA0 HNRNPA1 HNRNPA2B1 HNRNPA3 HNRNPAB HNRNPC HNRNPD HNRNPDL HNRNPF HNRNPH1 HNRNPH2 HNRNPH3 HNRNPK HNRNPL HNRNPLL HNRNPM HNRNPR HNRNPU HNRNPUL1 HNRNPUL2 HOXA13 HOXB9 HOXC8 HOXD13 HROB HSCB HSD17B14 HSP90AA1 HSP90AB1 HSPA1B HSPA4L HSPA5 HSPA8 HSPB1 HSPB8 HTATSF1 HUWE1 HYCC1 IBTK ICE1 ID3 IER3 IFI30 IFRD1 IFT74 IFT88 IGBP1 IGF2BP3 IGF2R IGFBP7 IGSF9 IGSF9B ILF3 ILK INA INAVA INIP INO80 INO80C INPPL1 INTS15 INTS6 IQCE IQGAP3 IRF2BP1 IRF2BP2 IRF2BPL IRF5 IRS1 IRS2 IST1 ISYNA1 ITGB4 ITGB8 ITPKB ITPKC ITPRID2 IWS1 JADE3 JARID2 JCAD JMJD1C JPT1 JPT2 JUNB KANK1 KANK2 KAT6A KAT6B KATNA1 KAZN KCMF1 KCNAB2 KCTD18 KDM1A KDM3B KDM6A KDM6B KGD4 KHDRBS1 KHDRBS3 KHNYN KHSRP KIAA0753 KIAA1217 KIAA1549 KIF14 KIF1C KIF23 KIF3B KIF3C KIF5A KIF5B KIN KIRREL1 KIRREL2 KLF4 KLF5 KLHDC10 KLHL11 KLHL20 KLHL24 KMT2A KMT2B KMT2C KMT2D KMT2E KMT5B KRCC1 KRT8 KTI12 LARP1 LARP4 LARP4B LATS1 LATS2 LBR LDB1 LDB3 LDLRAD4 LDLRAP1 LENG8 LEO1 LGALS9 LIG1 LIG3 LIMD1 LIN54 LIPT2 LMNA LMNB1 LMNB2 LMO7 LMTK3 LPP LRCH2 LRCH3 LRP5 LRP6 LRRC8D LSG1 LSM11 LSM14A LSM14B LSM4 LSR LTBP4 LTN1 LUC7L2 LZTS2 MAEL MAGEE1 MAGEL2 MAML2 MAN2A2 MAP10 MAP1S MAP2K4 MAP3K20 MAP4K4 MAP6 MAP7D1 MAP7D2 MAP7D3 MARCHF7 MARF1 MARK2 MARK3 MAST2 MAST3 MAST4 MATR3 MAVS MBD6 MCM10 MCM2 MCM3AP MCM4 MCM7 MCRIP2 MDH1 MECP2 MED12 MED13 MED14 MED15 MED17 MED26 MED4 MEIS1 MELK METAP2 METTL14 METTL23 MEX3B MEX3D MFN1 MGA MIA2 MIA3 MICAL1 MIDEAS MINK1 MIOS MISP MKI67 MKRN2 MLLT11 MLLT6 MLX MN1 MNAT1 MORC1 MORC3 MPDZ MPG MPLKIP MRE11 MRI1 MRPL19 MRPL22 MRPS18B MRTFB MSH2 MSI1 MSI2 MSL1 MSRB3 MTA1 MTAP MTCL1 MTF2 MTMR10 MTMR11 MTMR14 MTMR6 MTSS1 MTUS1 MVP MXRA7 MYEF2 MYH14 MYH2 MYH9 MYO18A MYO5B MYO6 MYO9B N4BP2 NAA80 NAB2 NACAD NADK NADK2 NAF1 NAV1 NAV3 NAXE NBDY NBEAL2 NBN NBR1 NCAPH NCBP2 NCOA1 NCOA2 NCOA3 NCOA6 NCOR1 NCOR2 NDC1 NDUFS2 NDUFV1 NEFL NEFM NET1 NF2 NFATC2IP NFATC4 NFIA NFIB NFIC NFIX NFRKB NFX1 NFXL1 NGEF NHSL1 NHSL2 NHSL3 NIPBL NKAPD1 NME7 NOB1 NODAL NOLC1 NONO NOP56 NOP9 NOSIP NOTCH3 NOTCH4 NPHP3 NPM3 NR0B1 NR3C1 NRGN NRK NSD2 NSMCE3 NSUN6 NUB1 NUBP1 NUCLEOLIN NUDCD1 NUDT21 NUFIP2 NUMA1 NUMBL NUP107 NUP133 NUP153 NUP214 NUP35 NUP42 NUP54 NUP93 NUP98 NXF1 OAZ1 OBSL1 OCRL ODAD1 OSBP OSBPL10 OTUD4 OTULIN PABPC1 PABPC4 PABPN1 PACS1 PAK4 PALLD PAN3 PAPSS2 PARD3 PARD3B PARG PARP1 PARP12 PARVA PATL1 PATZ1 PAXIP1 PBX2 PCDHB9 PCED1B PCF11 PDAP1 PDCD11 PDCD6 PDCD6IP PDCD7 PDE1B PDE3A PDE3B PDE8B PDLIM4 PDLIM5 PDLIM7 PDZD2 PEG10 PEG3 PELP1 PES1 PEX6 PFKL PGAM2 PGAM5 PHETA1 PHF1 PHF12 PHF3 PHIP PHLDB1 PHLDB2 PHLPP1 PHRF1 PI4KA PIAS4 PIGA PIK3C2A PIK3R2 PIKFYVE PIR PITPNM1 PITPNM2 PIWIL2 PJA1 PJA2 PKD2 PKN1 PKP2 PKP3 PKP4 PLCG2 PLCH1 PLEC PLEKHA5 PLEKHA7 PLEKHG1 PLEKHG2 PLEKHH2 PLEKHN1 PLPP6 PMM1 PNN PNO1 PNP POLA1 POLA2 POLDIP3 POLM POLR1A POLR1E POLR1G POLR2E POLR2M POLR3D POLR3G POM121 POU2F3 POU3F1 PPAN PPHLN1 PPIL1 PPIL3 PPM1G PPM1H PPME1 PPP1R10 PPP1R13L PPP1R14A PPP1R18 PPP1R3F PPP1R9B PPP4R4 PPP5C PPRC1 PQBP1 PRCC PRDM1 PREB PRICKLE2 PRKAR1B PRKRIP1 PRMT2IP PRMT3 PRMT7 PROB1 PROS1 PROSER1 PROSER2 PRPF3 PRPF31 PRPF40A PRPF6 PRPF8 PRPH PRR12 PRR18 PRR3 PRR36 PRR5L PRRC2A PRRC2B PRRC2C PSD3 PSMA6 PSME2 PSMF1 PSPC1 PSRC1 PTBP1 PTGR3 PTK2B PTPN12 PTPN14 PTPN21 PTPN23 PTPRG PUM1 PURB PUS1 PUS7 PWWP3A PYCR3 PYGO2 QKI QTRT1 R3HCC1 R3HDM1 RAB11B RAB3GAP1 RAB5A RAB5C RABAC1 RAC1 RACK1 RAD17 RAD54L2 RAF1 RAI1 RAMAC RANBP2 RANBP3 RASIP1 RASSF5 RAVER1 RAVER2 RB1CC1 RBBP6 RBBP8NL RBFOX2 RBM10 RBM14 RBM15B RBM26 RBM27 RBM3 RBM33 RBM34 RBM39 RBM42 RBM47 RBM6 RBM7 RBMS2 RBMX RBMXL1 RBMXL2 RC3H1 RC3H2 RCC1 RCC2 RCOR2 RCOR3 RELA RELB RERE REV3L REXO2 RFC1 RFX1 RGS12 RGS9BP RHBDD2 RHBDF1 RHPN2 RICTOR RIMS2 RIN1 RINT1 RIPK1 RIPK3 RIPOR1 RLIM RMDN1 RMI2 RNASEH2C RNF115 RNF216 RNF25 RNF6 RNGTT RNH1 ROR2 RPL12 RPL13 RPL13A RPL15 RPL23 RPL36 RPL36A RPL4 RPL5 RPL7L1 RPRD2 RPS10 RPS11 RPS19 RPS2 RPS21 RPS29 RPS5 RPS6KA1 RPS6KA4 RPTOR RRAS RRM2 RRP12 RRP15 RRP1B RSBN1 RSRC2 RTKN RTN4 RUNX1 RUNX2 RUNX3 RXRB S100PBP SAC3D1 SACK1H SAFB SAFB2 SALL4 SAMD1 SAMD4A SAMD4B SAMTOR SAP130 SAP25 SART3 SASS6 SATB1 SATB2 SAV1 SCAF11 SCAF4 SCAF8 SCAMP2 SCAP SCARF2 SCEL SCML2 SCRIB SEC16A SEC16B SEC24A SEC24B SEC24C SEC24D SEC31A SENP3 SEPTIN1 SEPTIN10 SEPTIN5 SEPTIN9 SERBP1 SERF2 SESN3 SET SETD1A SETD1B SETD5 SETDB1 SF1 SF3A1 SF3B1 SF3B2 SFPQ SFR1 SH2B1 SH3BP4 SH3BP5L SH3GL1 SH3KBP1 SH3PXD2A SH3RF3 SHANK3 SHB SHC1 SHC2 SHKBP1 SHROOM1 SHROOM3 SIK1 SIK3 SIMC1 SIN3A SIN3B SIPA1 SIPA1L2 SIPA1L3 SIRT7 SIX1 SIX4 SKA3 SLAIN1 SLAIN2 SLBP SLC25A28 SLC25A3 SLC25A31 SLC25A4 SLC25A46 SLC35E1 SLC4A1AP SLC9A5 SLTM SLX4 SMARCA4 SMARCAL1 SMARCD1 SMARCD2 SMARCD3 SMARCE1 SMC3 SMG1 SMG6 SMG7 SMG8 SMNDC1 SMO SMTN SNAP29 SNAPC4 SNF8 SNIP1 SNRNP40 SNRNP70 SNRPA SNRPB SNRPC SNRPD3 SNRPE SNRPN SNW1 SNX15 SNX3 SON SORBS3 SOS2 SOWAHC SOX12 SPA17 SPATA13 SPATA7 SPATS2 SPEG SPEN SPHK2 SPTBN1 SPTY2D1 SQSTM1 SRCAP SRF SRGAP1 SRPK1 SRRM1 SRRM2 SRRT SRSF1 SRSF2 SRSF3 SRSF4 SRSF5 SRSF6 SRSF7 SRSF9 SS18 SSB SSBP2 SSBP3 STAG2 STARD13 STARD9 STAU1 STAU2 STEEP1 STIL STK38 STK38L STRBP STX12 STYXL2 SUCLG2 SUMF2 SUN2 SUPT16H SUPT5H SUPT7L SVIL SYDE1 SYDE2 SYMPK SYN1 SYNCRIP SYNE1 SYNJ1 SYNM SYNPO2L TAB2 TAB3 TACC2 TAF15 TAF1C TAF4 TAF4B TAF6 TAF6L TAF9 TAF9B TAGLN TAGLN2 TAGLN3 TAMALIN TANC1 TANC2 TARDBP TASOR2 TBC1D25 TBC1D2B TBC1D4 TBC1D5 TBX18 TBX2 TBX3 TCEAL3 TCEAL6 TCERG1 TCF12 TCF20 TCF3 TCF4 TCF7L2 TCP11 TDRD12 TDRD3 TDRKH TENT2 TENT4A TESK1 TET2 TET3 TFE3 TFEB TFG TFIP11 TGFB1 THAP11 THOC5 THRAP3 TIAM1 TIAM2 TIMELESS TJP1 TJP2 TLE1 TLE3 TLE4 TLE5 TLN1 TLN2 TMC6 TMEM131 TMEM160 TMEM209 TMEM214 TMEM245 TMF1 TMPO TNIK TNIP1 TNK2 TNRC18 TNRC6A TNRC6B TNRC6C TNS1 TNS2 TNS3 TONSL TOP3A TOPBP1 TOPORS TOR1AIP1 TOX4 TP53BP1 TP53BP2 TP73 TPD52L2 TPI1 TPR TPRN TPST2 TRA2A TRA2B TRAF3IP2 TRAF4 TRAFD1 TRAK1 TRAPPC11 TRAPPC14 TRIM24 TRIM28 TRIM33 TRIM67 TRIOBP TRIP11 TRIP12 TRIP6 TRIR TRMT1 TRMT112 TROAP TRPC4AP TRUB1 TSC22D4 TSEN54 TSLIG3A TSLIG3B TTC19 TTC28 TTC39C TTC4 TTK TTN TUBGCP2 TUBGCP3 TULP4 TUSC1 TUSC2 TUT4 TWF1 TXLNG TXNRD3 U2AF1 U2AF1L4 U2SURP UBA3 UBAP2 UBAP2L UBE2M UBN2 UBOX5 UBQLN1 UBR3 UBR4 UFD1 UFL1 UFM1 UHRF1 UHRF2 ULK1 UQCRB UQCRQ URB1 USO1 USP19 USP24 USP31 USP34 USP40 USP48 USP6NL USP7 UTF1 UTP18 UTP3 VARS1 VASP VCF1 VGLL1 VGLL3 VHL VIM VIRMA VPS11 VPS13C VPS35L VPS37B VPS41 WAPL WASL WBP11 WBP2NL WDHD1 WDR13 WDR33 WDR36 WDR70 WDR90 WIPF1 WIPF2 WIPF3 WIZ WNK1 WNK4 WWC1 WWC2 WWTR1 XRN2 YAP1 YBX1 YBX3 YIF1B YLPM1 YRDC YTHDC2 ZBED5 ZBTB10 ZBTB5 ZC2HC1A ZC3H10 ZC3H12A ZC3H13 ZC3H14 ZC3H18 ZC3H3 ZC3HAV1 ZCCHC14 ZCCHC2 ZDBF2 ZDHHC5 ZDHHC8 ZFC3H1 ZFP36L2 ZFR ZGLP1 ZGRF1 ZMIZ1 ZMIZ2 ZNF106 ZNF142 ZNF148 ZNF219 ZNF281 ZNF318 ZNF326 ZNF385A ZNF414 ZNF428 ZNF451 ZNF462 ZNF503 ZNF518A ZNF592 ZNF598 ZNF608 ZNF609 ZNF638 ZNF687 ZNF703 ZNF865 ZSWIM3 ZSWIM8 ZWINT ZXDC ZYX

Column: 41467_2023_38863_MOESM6_ESM.xlsx-S3_PRM-Gene
Caption: mESCs cell lines and differentiated tissues by PRM (Supplementary Fig. 1B and Supplementary Data **3**)  Supplementary Data 3
Genes (74): ASH1L ATPSCKMT CAMKMT CARM1 DOT1L EEF1AKMT1 EEF1AKMT2 EEF1AKMT4 EEF2KMT EHMT1 EHMT2 EZH1 EZH2 FBXO11 JMJD1C JMJD6 KDM1A KDM1B KDM2A KDM2B KDM3A KDM3B KDM4A KDM4B KDM4C KDM5A KDM5B KDM5C KDM6A KDM6B KDM8 KMT2A KMT2B KMT2C KMT2D KMT5A KMT5C MECOM METTL13 METTL21A NDUFAF5 NDUFAF7 NSD1 NSD2 NSD3 PHF2 PHF8 PRDM1 PRDM16 PRDM2 PRMT1 PRMT3 PRMT5 PRMT6 PRMT7 PRMT9 RIOX1 RIOX2 RSBN1 SETD1A SETD1B SETD2 SETD6 SETD7 SETDB1 SETDB2 SETMAR SMYD1 SMYD2 SMYD3 SMYD5 SUV39H1 SUV39H2 VCPKMT
